Paper: PMC5833765
Source: Rummagene, which extracts columns of genes from supplementary tables. Genes are given as human symbols even where the study used another organism, and not in the table's order.

Column: 41419_2017_102_MOESM4_ESM.xlsx-miR-205_targets_valiated_mirwal-Gene
Caption: as frequently downregulated compared to normal colon tissue, presenting a homogenous pathological profile (Fig. **1**)  Supplementary Table 1
Genes (166): ACP1, ACSL1, ACSL4, ACTRT3, AFF1, AFF4, AMOT, ANGPTL7, AR, B4GALT5, B4GALT6, BAMBI, BCL2, BCL6, BCL9L, BDP1, BORCS5, BPNT2, CCN1, CCN2, CDK1, CDK6, CFAP65, CILK1, CLIP1, COXFA4, CPEB3, CREB1, CUL5, CZIB, DDX5, DHCR24, DMXL2, DNAJA1, E2F1, E2F5, EGLN2, EID2B, ENPP4, ERBB2, ERBB3, ESRRG, ETF1, ETNK1, EZR, F2RL2, GM2A, GNAS, GOT1, GUCD1, HMGB3, HOXA11, IFT54, IFTAP, IL24, IL32, INPPL1, IPO7, ITGA5, JMJD1C, KCNJ10, KCTD16, KCTD20, KLHL5, LAMC1, LCOR, LPCAT1, LRP1, LRRC59, LRRK2, LRRTM4, LYN, LYSMD3, MAML2, MAP3K9, MAPK14, MARCKS, MED1, MED13, MGLL, MMD, MRPL44, NCAPG, NDUFB2, NEK9, NFAT5, NIPA2, NOTCH2, NOX5, NPRL3, NSF, NUDT21, NUFIP2, PAIP2B, PANK1, PARD6B, PHC2, PHF12, PHF8, PHLPP2, PICALM, PIP4P1, PLAGL2, PLCXD2, PRKCE, PRLR, PRR15, PRRG4, PTEN, PTPRJ, PTPRM, RAB11FIP1, RAN, RAP2B, RBBP4, RFX7, RGS6, RNF217, RTN3, SARAF, SERINC3, SERTAD2, SHISA6, SIGMAR1, SLC25A25, SLC38A1, SLC39A14, SLC41A1, SLC5A12, SLC7A2, SMAD1, SMAD4, SMIM13, SMNDC1, SPDL1, SQLE, SRC, SRD5A1, STK38L, TAF11, TCF20, TEX35, TM9SF2, TMEM123, TMEM201, TMEM239, TMSB4X, TNFSF8, TOLLIP, TP73, TXNL1, UBE2Z, VAMP1, VEGFA, VPS52, VTI1A, XPOT, XPR1, XTBD1, YEATS2, YES1, YWHAH, YY1, ZEB1, ZEB2, ZNF585B
